Gene lists read by software from the paper's tables and supplementary files (Rummagene). Names were converted to human gene symbols, whatever the organism studied; row order is not kept.

Genes (270): ACP2, ADCY7, ADGRE1, ADM, AGA, AGPAT3, AGPAT5, AHNAK2, AKIP1, ALDH3B1, ALKBH3, AMPD3, ANGEL2, ANXA10, APOC1, AR, ARHGAP11A, ARHGAP22, ARHGAP29, ARHGEF3, ARL14EP, BCL6, BHLHE41, BTBD10, C1R, C1S, CCDC57, CCL2, CCL20, CD36, CD44, CDK20, CDKN1A, CEBPD, CELF1, CFLAR, CLCN4, CLDN4, CLN8, CNTNAP2, COL1A1, COL5A1, COL7A1, CPA4, CPE, CPEB1, CPM, CRTAP, CSRP2, CXCL8, CYB5B, CYB5R2, CYFIP2, CYLD, DACH1, DACT1, DAPK1, DDB2, DDC, DIPK1A, DKK1, DOK5, DPYSL3, DRAM1, EHBP1L1, EIF1AD, ELAPOR1, ENO3, ERICH1, FBXO3, FHAD1, FILIP1, FILIP1L, FJX1, FLT1, FOXO1, FOXP1, FST, FTH1, FZD8, GBP1, GBP2, GBP4, GBP7, GCFC2, GEM, GFOD1, GIMAP2, GLIPR1, GNPDA2, GPX8, GTF2H1, GUCY1A1, HAPLN1, HBEGF, HCN1, HERC5, HERC6, HLA-B, HPDL, HSD17B12, HSPA6, ICAM1, IER3, IFI16, IGFBP3, IGSF3, IKBKE, IL11RA, IL15, IL17RD, IL32, INSM1, IRAK2, IRF1, ISG20, JAK1, JCAD, KCTD12, KIAA1549L, KIF26A, KLF9, KRT8, LAPTM5, LPXN, LRRC7, MAB21L1, MALL, MAP2, MAPK12, MARCHF11, MEST, MFAP5, MICA, MORC4, MPP4, MXRA8, MYH15, MYO5A, NABP1, NAT1, NCK2, NEGR1, NFKB1, NFKBIA, NMU, NPAS3, NPL, NPR1, NPW, NRG1, NSUN5, OSBPL5, PACSIN3, PARP12, PATL1, PDE1A, PDE9A, PDGFC, PDGFD, PDGFRL, PHYHIPL, PIK3C2G, PIP, PITPNC1, PLA2G3, PLAAT4, PLBD1, PLK2, PLSCR1, PNMA2, PODN, PPP2R3A, PRAG1, PSG5, PSMB9, PTHLH, PTPMT1, PTPRE, PTPRO, RAB34, REC8, RELB, REPS2, RERG, RGS10, RGS17, RHEBL1, RHOD, RIPOR3, RNF112, RNF141, RNF144B, RRAD, S100A2, SAP30, SATB2, SAYSD1, SCLT1, SCN9A, SDC2, SEMA3B, SEMA3D, SERPINB2, SERPINB7, SERPINB8, SESTD1, SIPA1L2, SKA1, SLC1A7, SLIT3, SNCA, SNRNP35, SNX10, SOD2, SPIN4, SPN, SRGAP2, ST8SIA5, STARD10, STC1, STK17B, STX1A, STX3, SWAP70, SYT9, TAP1, TAP2, TDO2, TGFBI, THAP1, THSD4, TIFA, TIGD1, TIGD2, TLR1, TLR2, TLR3, TM4SF19, TMEM229A, TMEM25, TMEM65, TNFRSF19, TNFSF13B, TNFSF18, TNIP1, TOX, TRIM2, TRIM21, TRIM24, TRIM44, TRIM68, TRIP6, TRMT10A, TSPAN12, TSPYL5, UBE2D3, UBE2L6, UBL3, UBR3, UBXN8, USP40, VCL, WIPF2, WNT3, XRCC4, ZFR, ZNF559, ZNF57, ZNF75A
Column: 12031_2020_1490_MOESM2_ESM.xls-wt_vs_Empty_vec-Gene_Symbol
Caption: (XLS 146 kb)

Genes (267): AARD, ABCA5, ADAMTS9, AGA, AGPAT3, AHRR, AK5, AKAP12, ALG3, ANXA4, ARHGEF3, ASTE1, ATP1B3, ATR, BCL11A, BEX1, BMERB1, BOK, CA12, CABYR, CACNA2D4, CADM2, CARD6, CASP6, CAST, CCDC152, CCDC92, CCL2, CCL20, CD200, CD302, CD33, CD9, CDC42, CDK20, CDKN1A, CDKN2A, CHST11, CLN8, CMBL, CNTNAP2, COCH, COL1A1, COL5A1, COTL1, CPE, CPEB1, CPED1, CPM, CRACD, CRISPLD1, CTSC, CXCL8, CYP1B1, CYP2U1, CYTL1, DNAJB11, DOK5, DPP4, DRAM1, DVL3, DZIP1, EIF4A2, EML6, ERICH1, FAM107B, FAM13A, FAM13C, FAS, FBXO45, FKBP9, FLT1, FOXRED2, FST, FYN, GAL3ST4, GAR1, GFPT2, GIMAP2, GMDS, GNG4, GPC3, GPR160, GPX7, GSTM3, H2BC12, HACD2, HADH, HAPLN1, HECW2, HEG1, HERC6, HHEX, HLA-B, HLA-C, HPS1, HSD17B1, ICAM1, IER3, IFI16, IFI30, IGSF3, IL32, IRAK2, IRF1, ISG20, ITGA4, ITGA7, ITGA8, JADE1, KBTBD2, KCNE4, KCNH3, KHDRBS3, KIF26A, KLF9, KPNA1, LAMC2, LGI1, LINGO2, LMLN, LOXL1, LPAR1, LRIG1, LRRC7, LSG1, MALL, MAP3K7CL, MAP6D1, MATCAP2, MBP, MCPH1, MCUB, MEST, METTL27, MEX3A, MFSD1, MICA, MIX23, MR1, MTURN, MYO1E, MYO5A, NAA50, NAGS, NALF1, NAP1L5, NAT1, NAV1, NCAM1, NEGR1, NFKBIA, NIBAN1, NMNAT2, NMU, NPDC1, NRIP3, NSD3, NSUN5, NT5C3A, NUDT16, NUTF2, OSTC, PAEP, PAPSS1, PARP12, PCBP3, PCDH10, PCDHB2, PCYT1A, PDE1A, PDIA2, PGM1, PHGDH, PIP, PITPNC1, PLA2G12A, PLAT, PLCB1, PLD1, PLXND1, POC1B, POFUT2, POPDC2, PPIC, PPP2R3A, PRAG1, PRKG1, PSMB9, PSTPIP2, PTN, RAB27B, RAB32, RABGAP1L, RAMP1, RANBP6, RBM25, RBM8A, RELB, REPS2, RHEBL1, RIPOR3, RNASEL, RNF144B, RNF213, RPL34, RPL35A, RPN1, RRAD, SDCBP, SEC24B, SEC61A1, SEMA3C, SERPINB2, SERPINB7, SHROOM3, SLC19A1, SLC22A4, SLC2A10, SLC48A1, SMCO4, SNCA, SNX10, SNX4, SOD2, SPIN4, STAP2, STARD10, STC1, STK33, STMN3, STRBP, STX11, STXBP1, SUGCT, SYT9, TAGLN, TAP1, TAP2, TFDP2, TGFBR3, THY1, TIGD2, TLR2, TMEM108, TMEM167A, TMEM229A, TNFRSF19, TNIK, TNIP1, TRIM2, TRIM24, TRMT10C, TSPYL5, TTC39C, UBE2G2, UBL3, UBXN8, USF3, WDR5B, XG, YAE1, YBEY, ZDHHC14, ZFAND5, ZNF559, ZNF608
Column: 12031_2020_1490_MOESM2_ESM.xls-THAP1_S21T_vs_wt-Gene_Symbol
Caption: (XLS 146 kb)

Genes (72): AGPAT3, AR, BAMBI, BOK, C1S, C8orf58, CA12, CCL20, CDKN2A, CMBL, CNTNAP2, CNTNAP5, COL13A1, COL5A1, CPEB1, DACT1, DOK5, DPP4, FGFR1, FOS, FST, GPX7, GRB14, H2BC12, HERC5, ICAM1, IGSF3, IL32, INSM1, ITGA7, KBTBD2, LIFR, LRRC7, MALL, MATCAP2, MCPH1, MEST, METTL27, MICA, NAT1, NAV1, NEGR1, NMU, PCDHB13, PCED1B, PDE1A, PDE7B, PDLIM2, PIP, PITPNC1, PLAT, PLD1, PNMA2, PNMA8A, PRAG1, PRKG1, PSEN2, PTGER4, PTN, REPS2, RNF144B, RRAD, SNCA, SNX10, SOD2, STC1, STXBP1, TAGLN, TM4SF19, TTC39C, TTC9, ZFP69
Column: 12031_2020_1490_MOESM2_ESM.xls-THAP1_F81L_vs_wt-Gene_Symbol
Caption: (XLS 146 kb)

Genes (46): AGPAT3, BOK, CA12, CCL20, CDKN2A, CMBL, CNTNAP2, COL5A1, CPEB1, DOK5, DPP4, FST, GPX7, H2BC12, ICAM1, IGSF3, IL32, ITGA7, KBTBD2, LRRC7, MALL, MATCAP2, MCPH1, MEST, MICA, NAT1, NAV1, NEGR1, NMU, PDE1A, PIP, PITPNC1, PLD1, PRAG1, PRKG1, PTN, REPS2, RNF144B, RRAD, SNCA, SNX10, SOD2, STC1, STXBP1, TAGLN, TTC39C
Column: 12031_2020_1490_MOESM2_ESM.xls-wt_vs_mutant-Gene_Symbol
Caption: (XLS 146 kb)

Genes (28): AGPAT3, BOK, CA12, CMBL, CNTNAP2, COL5A1, DOK5, DPP4, FST, ICAM1, IGSF3, ITGA7, LRRC7, MALL, MCPH1, MICA, PDE1A, PIP, PTN, REPS2, RNF144B, RRAD, SNCA, SNX10, SOD2, STXBP1, TAGLN, TTC39C
Column: 12031_2020_1490_MOESM1_ESM.doc-1-Gene_Symbol
Caption: Microarray array analysis showed 274 genes were significantly dysregulated in wild-type THAP**1**  (DOC 4250 kb)

Paper: PMC7334247
